Paper: PMC6511254
Source: Rummagene, which extracts columns of genes from supplementary tables. Genes are given as human symbols even where the study used another organism, and not in the table's order.

Column: cmar-11-4153.nxml--Name; cmar-11-4153.nxml--Gene_name
Caption: of three genes between responders (TRG 0–1) and non-responders (TRG 2–3) were statistically significant (**Table S2**)  Classifier genes selected by Cox proportional hazard regression modelsCELEREGAXIN2CFTRMGPZEB1MSRB3CYP1B1SFRP2MS4A12CA4CA1ZG16CLCA4KRT20MUC2REG4SPINK4PCSK1TCN1TFF3CXCL9RARRES3IDO1MYCCD44LGR5BIRC5SLFN11LEF1
Genes (30): SPINK4, REG4, SFRP2, CD44, AXIN2, LGR5, IDO1, SLFN11, MGP, CYP1B1, CA4, MS4A12, ZEB1, CA1, KRT20, ZG16, CLCA4, PCSK1, CFTR, TFF3, MUC2, BIRC5, MSRB3, CXCL9, CEL, TCN1, MYC, EREG, LEF1, PLAAT4
